Paper: PMC13741312
Source: Rummagene, which extracts columns of genes from supplementary tables. Genes are given as human symbols even where the study used another organism, and not in the table's order.

Column: hp6c00374_si_001.pdf-5-Biomarker
Genes (9): CCL2, CCL5, ELANE, HGF, ICAM1, MMP8, MPO, SELE, SERPINE1
